Paper: PMC8267839 (part 2 of 2)
Gene lists read by software from the paper's tables and supplementary files (Rummagene). Names were converted to human gene symbols, whatever the organism studied; row order is not kept.

Column: cn1c00133_si_002.xlsx-CG_proteomics-Gene_Symbol
Caption: cn1c00133_si_002.xlsx
Genes (1988): HS6ST1, PSIP1, NIPSNAP3A, MFAP4, SDHB, TRMT10C, ACAT1, MACROH2A2, ABHD10, FBLL1, SNX2, CAND2, AKAP12, TRIM25, HFE, NIBAN1, SNX9, RPN2, GLB1, VIM, RELCH, MLST8, DAG1, SERINC1, TAGLN, SPOCK2, SFXN3, STXBP5, RPL4, ACO2, SEC13, C1QBP, CDS2, STX6, DNPEP, DGKQ, ACADVL, SERPINC1, ARSA, ATP5MF, EMILIN1, PSMD3, CTSZ, SLC25A4, UGP2, CPNE5, TXNL1, XDH, POFUT2, SV2A, VPS45, ANKIB1, ARFGAP3, MT-ATP6, EIF4A2, RAB35, MAN1A2, TCP1, SYT7, ABCB7, MANF, POGLUT1, RIGI, DHX9, CACNA2D1, RPS16, COPB1, HRAS, MEST, SCAMP3, LSS, ATP6V1A, PDLIM5, TTLL12, CLCC1, MRPL15, STAT5A, RPSA, CUL7, SCARB2, REEP5, NAP1L4, BANF1, NDUFC2, NID1, HSD17B4, TBL2, IDH3A, ZC3HAV1, OLFM1, RPS24, SMOC1, GDAP1, NDUFV3, THNSL1, HAGH, AVEN, TXN, PLEKHA5, CMAS, NPPA, FARP1, GPAA1, VCP, MCU, VTI1A, MAPRE2, LBR, PTK7, ANXA2, LSM14A, DENND5B, RPL35, PFKP, LAMP1, PCSK2, NOP58, EIF3A, VPS26A, SCPEP1, HK1, INPP5B, ANXA6, FUBP1, CRAT, CDH1, NMRAL1, PGAM1, CCT8, PARL, ARFGEF3, TAPBP, GSN, MPDU1, UCKL1, RNASET2, HYOU1, PLXNB2, PCMT1, BSG, IL34, MTHFD1, C8A, RAB5B, PDIA5, SSBP1, COL14A1, VSTM2L, UBQLN1, PENK, CRIP1, CNPY2, ABAT, AP1M1, UBQLN2, QDPR, PLOD3, TMEM14C, MRPL9, TSFM, CAD, SLC25A11, VCPIP1, ACADSB, MAOB, GRK3, RPLP1, MAPK1, EMC3, G3BP1, MGST3, GLIPR2, PGAP1, CTSB, RAB2A, DCLK1, SEC24D, RPL36A, PYCR2, DERA, PURA, MANBA, SPCS2, HSD17B10, HSPB6, MYDGF, METRN, PSME1, PEF1, VAC14, MRPS23, SULT1A1, MBNL2, CTSH, POLR1C, AP1G1, PPP2R2A, EEF2, EMC2, RPLP0, KIF21A, MRAS, LIN7C, CAMK2B, HMGN1, SCAMP2, TXNDC12, ECHS1, SNRPD1, DSTN, EIF3I, ST8SIA3, SEC22B, ACTN4, EPB41L1, U2AF2, ANP32B, TUBA8, LGALS1, TMEM109, STAT1, GNAS, TMEM126A, MRPS27, SEPTIN5, LDHA, FKBP11, GMPR2, CNPY3, DHX15, YWHAG, CD46, EIF4G2, NDRG3, PDCD6, ACLY, MAGED2, PTBP3, OSBPL8, ZNF207, PGK1, NUMA1, RAB3A, CNOT7, MACROD1, RPS12, TCAF1, RHOG, HNRNPC, DHRS4, ETFDH, CAPZA2, EFTUD2, ATP6V1G1, NPTX1, ENO1, SCIN, LRP1, MLEC, ST3GAL4, MAP1A, PPM1L, POFUT1, NPM1, HNRNPAB, AK2, LAMB2, SYNGR1, GNB1, HBS1L, VDAC2, EWSR1, PDHA1, MESD, POMGNT2, GLOD4, COL12A1, ELN, GLA, AOX1, NADK2, EPDR1, DYNLRB1, ANXA5, SLC25A6, WASF2, NME2, VAPA, LPP, CCNYL1, NDUFA5, MYH10, COX17, H2BC3, GANAB, PSMD2, NDUFB8, SIK2, DNM1L, MOXD1, DLAT, CDK5, RBM14, PFKL, NDUFA2, PABPC1, ASPH, RAB1A, MYL12B, ETFA, NOP2, PEA15, TARDBP, SIL1, ALDH5A1, RUVBL1, EIF2S3, LOXL1, CNTN1, GLDC, UNC5C, GALC, DYNLL2, KANK4, CRIP2, PDLIM7, MMUT, GCDH, VDAC3, AUH, COPE, GAPDH, CSNK2B, PSMC5, FKRP, RPS27L, NEFL, RBM39, NUCB1, DNAJC13, ASCC3, TXN2, CAMK2D, THBS3, KIF5C, GATD1, SPPL2A, SCG2, DNM2, LIMA1, SEPTIN4, SDF4, ZNF512, AKR7A2, PEBP1, AIP, RAB15, BRIX1, RPL34, SAR1A, MTCH2, APLP2, SOD1, PNMT, PSMD4, PPP6C, FKBP3, AP3D1, MATR3, CFL1, ALDH1A1, ATP5PO, RPL13A, APOA4, DBI, HARS1, B4GAT1, FMR1, CANT1, LCAT, EXOC4, VPS51, ANXA11, DPY19L1, GFRA1, HSD17B11, RPS14, METAP1, CCT3, MAOA, DDX1, PSMD11, COL6A3, NDUFB11, H1-4, CELSR2, PTPN9, RIC8A, SYNJ1, SEC24B, LRP11, PCCA, IFIT5, TFRC, VMA21, MPZL1, HTATSF1, SLC2A1, IDH3G, ATP5F1D, TMED8, ACTR3, TECR, NPC2, GLRX5, TNFRSF6B, NPC1, COX7A2L, ARHGEF7, RAB37, TMCO1, CMTM7, SNU13, PLSCR3, ARF6, PDIA6, MTX1, KRT19, CAPZA1, RTN1, RAC1, SORBS3, AKR1A1, MAPT, TPD52L2, OGFOD3, ACTA2, EEF1A2, CPD, ARL8A, RPS3, SRI, SLC24A2, MAPRE3, PLG, PECR, LGI1, CACYBP, RBMX, RRAS, PSMC4, TOR2A, EEF1D, B3GALT5, PTPRN2, ATAD1, MICU2, SDHC, CISD2, ANO10, ALDOA, HSD17B12, S100A4, FIS1, SLC38A11, DDB1, DIABLO, PPP2R1A, TSNARE1, SEL1L, SRSF2, NECAP2, CPM, ATP6V0C, GLS, PREB, TPPP3, ASAH1, UBA5, FLOT1, CNOT3, ACADM, MDH2, DDC, GNB3, TUFM, OSTC, G6PD, VPS50, NDUFS4, DGKA, EEF1B2, RAB5C, H2AZ1, HNRNPA3, LANCL2, NONO, CYB561, UBXN6, EIF3CL, SYNM, DOCK7, GNG12, CHSY3, IDS, SRSF10, DNAJA2, RAB3D, IDH3B, ABHD17B, ATP5F1C, ARL3, CAPRIN1, TPR, TMED2, CNN3, CNN1, STOML2, CHCHD3, NDUFA13, COX7A2, SEC31A, IGFBP7, RECK, SEC11A, ASIP, NAP1L1, UPF1, RAP2B, CYFIP1, SNTB2, BRI3BP, ADH5, CST3, TPM1, NDUFB3, RPL30, AP3B1, TCN2, LMNB1, SLC25A1, MAN1A1, GAPVD1, PAPSS2, SKIC3, FUS, WDR11, VAMP3, PCOLCE, LAMTOR1, TIMM50, TMX4, PNPLA6, PSMC3, TNC, ARPC1A, ATP5F1E, BUB3, LAMTOR3, UBA6, CBR1, CLPTM1L, SF1, CALD1, SUOX, ABHD6, SLC25A3, CCT5, GCN1, RAB33B, USP5, PCBP2, NSFL1C, KRT18, EHD2, ABHD16A, SNAP25, MPHOSPH10, ELMO1, FDX1, PSAP, THRAP3, RPL38, EIF5A, KHDRBS1, ADM, COL15A1, ARMC6, SCFD1, ITGB1, SRC, DKC1, ARL15, NDUFB7, ACTN1, NID2, ANP32E, CAPN1, HIGD2A, PABPC4, WDFY1, SRSF7, TMX1, CYB5A, HSPA8, ATP5F1B, RAB3C, VAT1L, RPL27A, ATP6V1B2, ITGBL1, DLST, TMX3, IFI30, ARHGEF28, B2M, AP2M1, NDEL1, GOLGA7, SOD2, SLC25A22, IDUA, SSR1, RPN1, RPS27, PRPF8, RPS13, MCF2, SMC3, ACSL4, BPHL, RETREG3, GLUD1, RPS29, HSPA13, RPL27, PGLYRP1, SEPTIN2, PRPF19, TPD52, HNRNPUL2, ITM2B, MRPS7, VDAC1, SPRYD7, ITFG1, TNPO1, PLEC, RRP12, PDS5B, UBE2L3, VAMP4, EIF3B, MFF, P4HB, SNRNP200, ACSS3, TIMP1, RAB27A, ITGA1, CAV1, DES, RALA, AKAP10, HEXA, GDI2, NAPA, PHB1, APOO, VAMP2, H3-3A, PBXIP1, YWHAQ, ACOT9, MAN2A1, RHOQ, RAB34, ACADL, EHD4, SCUBE2, RP2, CKAP5, WBP11, SUCLG2, LY75, MMGT1, PPP2R5D, RPL28, NAXE, CARM1, GUSB, DDX31, RAB10, RTN4, CUTA, CALM3, CSRP1, AFG3L2, PRPS1, DRG2, GNAZ, ABCF1, PLD3, LMNA, PTPN6, CHID1, MT-CO3, MACF1, MTOR, USP9X, MRPS35, RHOT2, SDCBP, ESD, NRSN1, HTATIP2, ANXA3, ROBO1, ATP6V1E1, FUCA1, SNX3, PSMA5, PYGL, LARS1, SLC35G2, SEC61A2, CHST12, NARS1, RAB31, PYGB, TMEM43, PRKACB, SET, LDHB, HMOX2, VPS35, PMPCB, NCKAP1, UQCRC1, PIP4P1, CROCC, COBLL1, SYT13, ECI2, TLN1, FGA, NENF, LIPE, PHB2, TXNRD2, YKT6, KGD4, DYNC1H1, TIMM21, CAP1, RPL14, CTNNB1, FARSA, HSD11B2, NDUFA7, CD200, ANXA1, GPD2, GART, SDHA, SEC62, SLC35D3, USE1, GOT1, RPH3A, GFM1, PARVA, EPB41L5, NDUFB9, CLGN, HSD17B8, MT-CO2, EIF4A1, PEBP4, WBP2, NDUFS5, CHGA, PTPRN, ALG1, SEC23A, TRA2A, DECR1, MFSD6, SARM1, PTGES2, ATP6V1D, HNRNPA0, PRELP, PDHB, EIF3M, MRPS18B, RGN, LTBP3, SQOR, LANCL1, PSMD7, SRSF1, EEFSEC, CHST1, DHX30, ATL1, HSPA2, PRDX2, EIF3E, SEC63, HRG, STAR, FUNDC2, HMGB2, UBE3B, GSTP1, CTSF, CNDP2, RAP1B, EIF2A, TGFBI, WDR18, RAB1B, MYL6, STAT3, GIT1, PKM, MVP, CKB, PDXK, FAM120A, LRRC59, AGO2, LMNB2, GNPTG, EIF3F, PTPN11, HGSNAT, RPL24, SEPTIN11, GOLT1B, GPX4, GALNT18, FXR1, NDUFS8, OXCT1, ACSL1, LAMB1, CRYAB, PAM, RPL37A, HNRNPU, PSMD1, HIBADH, MRPL20, AHNAK, GAB2, KARS1, TOM1L2, LGI3, MYH11, RPL10, TBC1D4, FECH, HSP90AB1, DPYSL3, RUFY2, TMED9, TCOF1, B3GAT3, PARK7, MOGS, GNG2, PRUNE2, BCKDHA, SEPTIN6, APOE, CPNE1, MAPK14, ATP6V1F, AASS, ECE1, HMGN2, HMGB1, ATP8A2, LAMTOR4, SHMT2, NDUFAB1, CLTC, ACADS, ELOC, RPL32, ARPC4, GNB2, ARL6IP5, YWHAE, PGD, HADHB, IQGAP2, SYN1, CPB1, C7, SIDT1, TPM3, DPP7, RPS15, RNF144B, ACAD10, MCFD2, GNAO1, HSDL1, PGRMC1, RPL3, TRAP1, RAB14, M6PR, PRKCB, TPP2, ABHD11, CYB5B, VWA5B2, ATP5PB, LOXL3, TMEM184B, CKMT1B, MAP4, HEBP1, ABR, RBM3, TOP2B, ANKFY1, ERH, NCSTN, MDH1, STX7, MRPL38, ARMCX2, EXOC8, CDC50A, EMD, EPHX1, MBTPS1, SUPV3L1, TLN2, DNTTIP2, ADD1, MAP2, PKDCC, MGST2, SFXN1, TMED5, STIP1, IDI1, ST3GAL6, BMP1, MAL2, ATP5IF1, RDH11, SPP2, NIPSNAP2, SFPQ, DKK3, MRPL41, ALDH6A1, MSN, VPS16, POMGNT1, ABHD17A, ACSF2, ARMCX3, FKBP5, PTTG1IP, IL17D, NNT, EPRS1, EHD3, NDUFS2, HEATR1, BTD, NDUFA8, PCYOX1L, DARS1, EIF4G1, PIGT, DHRS7, IMMT, DMD, VSNL1, NDUFS6, RAPH1, SLC18A1, EFEMP1, ARCN1, DLD, DDOST, EPB41L3, DIRAS3, SYPL1, CD59, PMPCA, TTR, SCFD2, PDPR, SKP1, PRAF2, INA, ATP6V1H, NMB, BGN, MAGOHB, RAB24, SEC23B, CTSC, ELAVL1, B4GALT4, TMPO, RPS2, DDX18, TPI1, HNRNPA1, DYNC1LI1, MRPS30, RPS25, NXPH1, HACD3, HSP90AA1, TWSG1, VKORC1L1, MT-ND1, PCDH7, NOP10, STAU1, SMAD3, CD63, AFDN, AGRN, HSPA1A, DNAJC11, NUP93, ALYREF, NQO1, PDIA4, OPA3, FAIM2, RBP4, CADPS, MYO6, TMEM167A, TCP11L1, NCOA5, RPS11, SBDS, POR, CYB5R1, KIF1A, GHITM, ARL1, SCG3, FHL1, GLG1, TDRKH, TMED4, SNAP29, COPG1, FAM162A, GNAI1, NIPSNAP1, RPS8, LYRM4, SLC18A2, CANX, ATXN2, ACSM1, CDH2, GSTZ1, MYO1C, HSPG2, LIMS1, PSMA2, RUNDC3A, NDUFS3, PRKAR1A, HSPD1, GLYR1, ABCF2, MADD, FN1, RPS7, TUBB4B, FXR2, PRDX1, AIFM1, CSNK2A1, TRAPPC11, MAT2A, CTSW, DNAAF5, SAMM50, H1-10, TSLIG3B, MAP4K5, MAVS, BMP3, LNPK, SRPRA, SCG5, DNAJC19, MGST1, PSMD6, PSMC6, KLC4, PTPN23, HNRNPD, DDX21, SYT1, RPS5, SELENBP1, MMS19, S100A10, ATIC, TMED1, GNB4, GOLGA2, PHKB, SSRP1, GRIPAP1, CTSO, NAGA, COPG2, CD47, MIOS, RPL11, GNG4, ATP6V0A1, NIPAL2, PRNP, ERO1A, GDI1, RCN2, MEAK7, NCLN, ACSL6, ABCE1, ACYP1, CHPF, YWHAZ, HNRNPLL, LMOD1, AAK1, KRT5, CAPN5, LGMN, NPTX2, ATP5PD, RPL7A, KRT8, DPYSL2, ERLEC1, PDHX, PRKACA, PCCB, U2AF1, CALR, SYNPO2, RTL1, SLC2A13, ECI1, PRXL2A, RAB11B, GSTM3, GNG5, HADH, TMEM33, OTUB1, RPL36, BPNT2, NDUFV2, SLC25A20, RUVBL2, ATP6AP1, AGL, MSRA, OAT, RACK1, ADAM10, ATP5ME, PDCD6IP, SLC25A15, RPL35A, OCIAD1, BCKDHB, CNOT9, VPS13C, NDRG1, COMMD3, KRT10, GALNS, RAB39B, TSPO, TMEM256, FGB, RAB5A, DYNC1I2, SEC24C, ADAM9, SH3GLB1, BAG6, RAB33A, FKBP7, UBTF, CPE, HSPB1, CALU, PYCR3, AGK, SNX5, HDAC5, SEPTIN9, CNP, TPP1, MINPP1, NLRX1, DAD1, RALGAPB, VAT1, CPQ, USO1, MAP1B, UPRT, ST3GAL2, EBNA1BP2, PITRM1, RAN, RPL10A, PDIA3, FOCAD, STUB1, ZYX, TIMM8A, LAMC1, FBLN5, UNC119B, RCN1, MPC2, XPO1, PSMC1, HSP90B1, RASAL1, SERPINB6, EMC8, RPL8, SLC25A5, DDX17, DYNC1LI2, RELN, DNAJB2, DBT, PRDX3, CACNA2D3, MYCBP, MAPK8, KRT24, DNAJC3, DCTN2, TNFSF12, SELENOF, PACSIN2, STRAP, KIF5B, STT3A, H1-0, RAB6B, FAM20B, MATN2, GET3, RAVER1, CSE1L, MTDH, WDR7, EFNA1, PLIN4, COPA, SNRNP70, GNL1, PTGIS, SUN2, GPX3, COL18A1, PCSK1, STXBP3, AIMP1, RHOT1, TMBIM1, KHSRP, PARS2, NOP56, NOLC1, EIF4A3, RNH1, TAGLN2, THBS1, HP, RNASE4, FBL, APOOL, CAVIN1, SDR39U1, CHCHD6, MOV10, RARS1, SUB1, PSEN1, LETM1, LCLAT1, MYRIP, EDC4, ANKMY2, ST6GALNAC6, YWHAB, NME3, ZDHHC2, SNRPD2, RPL26, TIMM44, FDFT1, AHSG, UBAP2L, STIM1, OLFML3, TJP2, RPS26, CNOT1, GAR1, TSPAN13, CST6, ERGIC1, ALDH2, SURF4, GNG7, RDX, TOMM70, AIMP2, CPT1A, LMAN2, SSC5D, MYH9, RPS19, MAP3K4, KTN1, ZDHHC20, RSL1D1, PICALM, GALNT17, H1-2, PLBD2, PLXNA4, FAM120C, KRT2, SUCLA2, PRDX5, ANXA4, CNPY4, PALLD, RSU1, NAPG, ROGDI, PA2G4, MTAP, L2HGDH, PSPC1, ILF3, CYP11A1, NIFK, WASL, F2, GPHRA, MSMO1, ACY1, NAXD, NFS1, PTGR3, S100A11, SERPINA3, CD151, HINT2, FASN, DNAJA1, SEC61A1, FAM20A, RER1, FBXL20, SRPRB, RAE1, GNG10, AP1B1, MAN2B1, TMX2, CAMK2G, SEPTIN7, PGRMC2, BCAP31, KRT81, VAMP8, HNRNPH3, CTSA, CA11, RAB9A, FARSB, STXBP1, RPS27A, SRP72, AP1S2, APMAP, B4GALT3, FAM20C, RNF31, FABP3, ATP5MK, NHLRC3, AP2A1, DPP6, NUCLEOLIN, CD177, CPNE2, PFKM, NDUFA6, PPIB, RELL1, CYP27A1, NDUFA10, AP2S1, TFAM, LAMA5, SNX4, RRAGD, RPL22, EIF2S1, MFGE8, FKBP8, HP1BP3, PRSS1, TTC19, SERPINI1, SUPT16H, MTARC2, ABCB8, ESYT1, TUBB3, MBOAT7, VAPB, COL4A1, ARMC10, PCK2, DDX5, OCIAD2, PTBP1, COXFA4, TMEM11, MRPS26, TUBB6, STK26, RPL29, VARS1, PRDX6, ARHGAP1, MAN2A2, SVOP, CAVIN2, PCSK1N, ERAP1, PRKCSH, STAMBP, RAB8A, TGFB2, RNF11, DNAJB1, LYPLA1, RPTOR, RETSAT, ATP6AP2, IARS1, HNRNPK, ACTG1, TOR1AIP1, CDC42, OGDH, GPX1, B3GNT2, MTX2, QPCT, ST13, PACS1, HPCAL1, GTPBP1, AHCYL2, CD44, RUFY1, DCTN1, ATP6V0D1, CD9, FSTL1, SORT1, ETHE1, SYNGR2, LUM, TOM1, DMAC2L, AK4, RAB18, COL6A1, COL1A2, LETMD1, XXYLT1, ALDOC, CAMK1, ANP32A, OS9, CREG1, G3BP2, SLC29A1, ACTB, ECH1, SLC25A12, PIGS, CLPP, FCGRT, RTCA, CAND1, PRKCA, GSTM1, ATP8A1, PPP1CA, SERPINH1, TRIM28, STRN3, CSDE1, NDUFB10, SORD, LONP1, TKT, CAPZB, OPA1, ACP2, TSPAN6, SPON1, EIF3L, C1GALT1C1, TXNDC5, HNRNPR, RIPK2, LRRC47, SLC25A13, RAB4A, DCX, ARPC3, ZW10, NFU1, EIF6, PDCD11, LAMTOR5, SSR4, PTPRK, UBXN4, TJP1, ALDH9A1, UQCC2, CRELD2, PTGDS, FLOT2, DGKK, ANO6, PTPRF, RPL9, NT5DC2, PTDSS1, SF3B2, GALNT2, LAMA2, SRSF3, COPB2, DNAJC5, OTUD6B, EXOC1, ADAM15, CNTFR, ECE2, HTRA1, ITM2C, CYP7B1, FSTL5, LNPEP, MECP2, SUCLG1, SEH1L, GCSH, RPL21, PGF, MAP2K4, GNA13, GSR, DGKH, PDLIM4, CXCL12, GPSM1, DNAJC10, ARF1, SGSM1, CLINT1, LAMTOR2, TRIOBP, APPL1, TINAGL1, LAMA4, CHST6, ATP9A, ABCB1, SGSM2, RPS10, SCCPDH, MAN1C1, THSD7A, SIRT5, PAFAH1B1, LTBP1, MASP1, RPL23A, NPDC1, AP2B1, PPA2, LAMP2, GNA11, DCP1A, PC, VGF, RRBP1, PLEKHB1, RAP1A, FAHD2A, TOLLIP, MAP6, SLIT3, MPZ, CRMP1, EZR, CAT, CD81, DPM1, SFRP1, CD74, PPT1, RALY, RAB23, ALB, ATP2A2, EPB41L2, ATL3, HNRNPA2B1, SERBP1, WDR1, FBN1, PSMD5, SYT5, ATP5MG, RAB6A, CRP, IDH2, TIMM13, ATP5F1A, GRPEL1, ABCF3, CYSTM1, MYO5A, PDLIM1, IGF2R, PGAM5, COL1A1, MX1, EMC6, C1QL3, RPL6, TMTC1, HSPA12A, SLC9A9, B4GALT1, DPT, GTF2I, TSPAN7, RPS3A, RPS6KA3, ELOB, SQSTM1, HTRA2, RPLP2, TUBB2A, MT-ATP8, HDLBP, UCHL1, CISD1, FNDC3A, ECHDC2, HNRNPH1, GOT2, ACTR1A, CCT7, UBR4, ARMCX1, SYNCRIP, MRPL40, AP3M1, RAB3B, KCTD12, CAPNS1, MT-CO1, EIF3K, COL4A2, SPON2, APLP1, SRSF11, CCT4, ARHGDIA, SEC61B, TMED10, MAP2K2, CLASP2, ILF2, NCEH1, PAK4, MGAT1, MTFR1L, RPL13, VPS11, STOM, CSRP2, STT3B, BCAT2, HSDL2, SCAMP1, ETFB, EIF3H, RTN3, ARFGAP2, CLYBL, UGGT1, CHGB, DDX6, FLII, RPL18A, SCO1, TUBB4A, RPS28, SND1, MECR, LASP1, HPRT1, CPSF6, PTGES3, GBA1, MTCH1, ETF1, FKBP1A, IPO5, GAL, RPL7, HIBCH, ERP29, CPOX, ATP6V1C1, ATP2A1, VAMP7, COQ5, AEBP1, RPH3AL, GDAP1L1, HOOK3, NDUFB4, NCALD, RAB2B, SPTBN1, IFT122, GGT7, ARHGAP17, CHMP5, CTSD, ME2, MCCC2, RPS21, PNPT1, LRRC57, PBDC1, STX1B, MGAT5, FKBP2, MPO, RAB39A, CHMP4B, RUFY3, GC, NDUFB5, FAU, TMEM63B, COQ6, ACTR2, PARP9, LACTB, B3GALNT1, TOP1, FAM3C, DYNLT3, ADAMTSL2, ADH1C, PDCD4, GBF1, PI4K2A, HADHA, IVD, NUCB2, RPS9, PTMA, FAF2, ARPC2, RIMBP2, PCBP1, VWA1, MT-ND5, DNAJA3, ANXA7, RPS6, GNAQ, VWF, UXS1, CORO1C, KIF3B, NPTN, PRDX4, HEXB, DEK, RPL31, VWA5A, CPNE3, DBH, PRKAG1, DMXL2, ATP1A1, CCT2, NDUFV1, BMP7, PSMA6, PCBD1, GOLGA7B, SYTL4, CKAP4, CYB5D2, PPEF1, RPS18, ABHD12, SYN2, TIMM9, ALDH3A2, SLC7A14, RAB8B, ARF4, RNASEK, AARS1, TH, ERP44, GAS6, PEG10, PAMR1, LCN2, RPL23, L1CAM, RPL19, TIMM10, EEA1, RAB12, PRXL2B, CCDC47, EMC1, RPL18, WDR37, TRA2B, FHL2, UQCRC2, ARL8B, EEF1G, TGFB1I1, TUBB, GRN, ACAA2, PCYOX1, SPTAN1, ARHGEF17, HSPA5, CS, GSTA4, GFPT1, LRPAP1, KPNB1, PARP1, HNRNPM, MYBBP1A, TIMP2, LMF2, MAP1S, FH, DCN, EPM2AIP1, EIF1, MBLAC2, PRKAR2B, GALNT16, MTHFD1L, UBA1, SEPTIN8, SYP, ATP13A1, ACTR1B, HNRNPF, ESYT2, MIMS2, APEX1, LRPPRC, CYP20A1, FAM162B, H2AX, DDX39B, PIN1, TMED7, FAM91A1, PEX14, SNX18, ERLIN2, PPP2CA, FLNC, NDUFS1, FGG, HSD17B7, LMAN1, PNP, ALDH18A1, MFAP2, RPL5, LAP3, FLNB, DDRGK1, TAGLN3, RPS20, RAB21, EHD1, EIF3D, GORASP2, NPY, ATP5PF, PPIA, RPL12, VAMP1, CD58, UFL1, CHST14, STX12, HINT1, RHOA, PIK3R4, BASP1, NEFM, HSPA9, MMP2, ADPRH, FLNA, RPS17, ATP1B1, HNRNPL, GNAI2, SH3GLB2, SERINC3, RPL39, VCL, TNS3, RAB7A, B3GNT4, RTCB, RALB, NDUFA9, NSF, YIF1A, ILK, DDX3X, PRKAR2A

Column: cn1c00133_si_002.xlsx-CG_Peptidomics_T0-Gene_name
Caption: cn1c00133_si_002.xlsx
Genes (156): LTBP1, KDM6B, ATP6V1H, ADAMTS12, ATP5F1B, PPIB, LAMTOR3, DCN, SORT1, SCG5, GANAB, PTPRR, VAMP2, CDH2, PKDCC, AK4, B4GAT1, SLC24A2, CHGA, MAP4K4, FARSA, FGA, CALR, MAN1C1, SCG2, ADAM22, PCLO, NPPA, GNAS, CSN1S1, CNPY3, SIDT1, HSPB1, FBN1, PNMT, SYT7, TTR, ANXA1, TENM1, CDH6, VSTM2L, VWA5A, ACTG1, MAN1A1, SEZ6L2, LRRC27, CTSD, PCSK2, H1-3, ATP6V1G1, GAPDH, BPNT2, FAM174A, GALNT17, LMTK2, RAPH1, CTSB, ASIP, ITM2B, HSPD1, SERBP1, CST3, TRPS1, LMTK3, NPDC1, ADAM10, COX8A, PRRG2, ADM, INAFM1, PLXDC2, LRP11, RAB27A, VGF, CSN2, APLP1, PDHX, SRRM1, CHST1, ATP6AP2, NPPC, NUCB1, GAL, DBH, SYT4, BMP7, ATP6AP1, FAM20A, DKK3, QSOX1, COXFA4, GPR37, HBB, HSPE1, ARID3C, MAN2B1, TMEM123, VAT1, PTTG1IP, PENK, DNAJC5, FXYD6, SPOCK2, COX7B, ZC3H4, ARL8A, FAM222A, H1-4, PGF, GALNT16, ANXA2, PTPRN, VWA1, DNASE2, SCN2A, GBA1, RPL38, PEBP1, SEPTIN2, CPE, PTPRN2, CYB561, BMP3, CHGB, PCSK1N, LAMTOR4, CLU, PGRMC1, MACROH2A1, SYT1, SYT11, STC1, TH, GAS6, B2M, CELSR3, HSD17B10, CYP11A1, PCSK1, ACTA2, H2AJ, COXFA4L2, NPY, RPS17, TMEM63C, FH, H2BC5, SDF4, HSP90AB1, GLB1, BACE1, SCG3, EEF1B2, H2AC20, CHCHD4, GNAI2

Column: cn1c00133_si_002.xlsx-CG_Incubation-Gene_name
Caption: cn1c00133_si_002.xlsx
Genes (509): MDH2, TWSG1, SRRM1, PLEKHB2, ARHGAP1, TMEM179, BCAP31, STC1, PCSK2, H2AZ1, RPL4, HSPB1, RASAL1, ARPC3, H3-5, PCSK1, GANAB, MT-ATP8, EEF1G, PDHB, H2AC18, OAT, SPOCK1, PGF, RPLP1, NDUFA6, NDUFB10, ADAM22, SYT11, SSBP1, AGPAT1, CISD1, HSP90B1, ADM, SDR39U1, EPB41L5, RCN2, ACAT1, ATP6V1B2, CYP11A1, FURIN, APP, RPL6, MYRF, CA11, EHD2, CLU, SUCLG2, RPL31, RLN3, SYT4, COL6A1, SAMM50, RPS21, ETFRF1, ABHD11, HIBADH, TBKBP1, PAM, RPL22, ATP6V1C1, PLD3, PTDSS1, PAICS, PGRMC1, RPS6, UQCRC2, RPL24, RAB27A, GSTZ1, NPTX1, ZCCHC8, RPS3A, PPP2R1A, RPS7, CHCHD4, SCG2, RPS25, YWHAQ, SELENOF, MRPL30, NCALD, STT3B, PENK, GNAS, GSTA2, ACTG2, HTRA1, ATP6V1A, CHST14, AP1B1, S100B, PPIA, ATP5F1D, CDH6, NPPC, VAT1, LRRC59, HMGB1, HSP90AB1, ASAH1, RPL29, RPS19, GLIPR2, RPS5, PKM, SOBP, SLC25A5, VAMP7, SEC61B, FDX1, MAN2B1, VSNL1, PRDX3, COA3, FXYD6, COXFA4L2, CSF1R, RPL21, TOM1L2, HBE1, TNFRSF6B, RPN2, BTF3, COX7A2, SERBP1, RPS17, ADAMTS12, RAB3C, PLXDC2, B2M, NPPA, NIPSNAP3A, BACE1, COX7B, FAM20A, GSTK1, ATP6V0D1, PRDX1, RHOC, COX5A, PEBP1, EIF1, LAMTOR5, RPL7A, POMGNT1, RPL8, RPS2, RPSA, S100A10, CPD, PRRG3, SCG5, CST3, NDUFS1, SDHC, RER1, UQCC4, B4GAT1, APPL1, CHGA, VKORC1, RPS12, NPDC1, PRPSAP1, TOLLIP, TNFSF12, RAB35, VAMP5, CSN2, PARK7, MAN1A1, COX6A1, VSTM2L, BRD4, NDUFA8, PDIA3, NAPA, FBN1, HSPE1, EN1, SLC24A2, S100A11, AIFM1, HSD17B10, ATP5PD, NDUFA13, SEPTIN7, VAMP8, APOA1, LANCL2, SCUBE2, NUCB2, GNG5, FMNL1, HSD17B4, SPOCK2, KDM6B, SLC38A10, RPL38, ARF6, CDS2, RPL37A, CTSO, RPL23, CYB5R3, CNTN1, DDX31, GET3, VWA5A, NRSN1, PLOD3, TOM1, DBH, SDHA, NDRG3, MYL9, ALDH6A1, SLC25A3, ZNF462, GAL, MT-ND5, PHB2, GSTA1, LAMC3, PDHX, MACROH2A1, PRAP1, PLOD1, TSPYL2, TAGLN, VAMP4, NAPB, PTPN9, ECI2, CHGB, HIGD2A, RPL26, H1-3, HADHA, SLC25A6, PKDCC, EEF1B2, NDUFB5, SCAMP2, CNPY3, IDH3G, SLC6A2, ATP6V1H, GNPTAB, RPLP0, PSME2, H2AJ, CYB561, SORT1, GPR37, WASF1, VEGFA, BAG6, SUCLG1, H2BC12, MAP1B, CELSR3, UCHL1, CLTA, ATP6AP1, RASSF5, MADD, CALU, CFP, SLC25A10, ECHS1, RPS29, BSCL2, RPS11, CTSB, PPP2R1B, LYRM4, APOA2, GNG2, RAMP3, MYL6, GALNT16, CHST7, SEM1, ATP5PB, NDUFB8, NDUFA3, RPL13, ATP6V1G1, AK4, GALNT17, PARL, TUBB, NME2, NUCB1, DNAJC5, PTPRN, RPL32, RPS18, QSOX1, ACTG1, H1-1, ANXA1, GSTA4, SDF4, DKK3, PKIB, SCAMP3, SRP19, GAS6, ARSA, GPI, ATP5MJ, H2AX, ITM2B, UQCR11, H1-10, ATP5PO, PCLO, COA1, SEZ6L2, PDCD10, YWHAG, ASIP, LRP11, ATP5F1B, PIM3, MT-CO1, LMTK3, RAC2, MRPL41, RPS23, GAPDH, CTSD, YWHAB, ATP6V1E1, IDH3A, ABHD16A, SCARB2, ADAM10, PRELP, CDC42, RPL19, GLG1, GBA1, LTBP1, SEC31A, BMP3, OS9, FDXR, ACAA2, EIF3F, HSDL2, HNRNPA3, SLC2A13, RHOG, PTPRR, PRRG2, VWA5B2, HSP90AA1, FIS1, LAMP1, APLP1, DYNC1I2, RPL34, FAM174A, SYT1, VWA1, YWHAZ, SEPTIN2, SCG3, ANXA2, HNRNPL, PTN, CARTPT, PRIMA1, EMILIN1, RPS14, LANCL1, MT-ATP6, HADH, CHST1, SCN2A, RPS20, VIM, RPS27A, EHD3, APOO, HADHB, PPIB, PXK, FGA, ERP29, PNMT, SLC25A4, TMEM63C, TTR, MAN1A2, NDUFC2, PARM1, HP1BP3, H2BC5, VGF, STMN1, ETFB, HPCA, ST13, NDUFA7, CC2D1B, CTSC, LMNA, H1-0, ESPN, GNG12, MT-CYB, RPL36, ZNF318, CBR4, ATP6V1G2, CPE, SCO1, LRRC27, NDUFS3, LAMTOR4, RPL3, LAMTOR3, PCSK1N, HBB, SSR1, DCN, EIF4G2, PTTG1IP, ZNF341, PDYN, P4HB, NPY, ATP5F1A, SLC35G2, VAMP3, GLDN, RRBP1, ACSL1, H1-2, H1-4, FHOD1, PRR12, HSPD1, SLC35D3, CDH2, DYNLRB1, UBA1, DDX17, COX6C, CALR, IMMT, CNN1, FH, DES, COXFA4, CYP11B1, COX8A, SURF6, TMEM230, CSN1S1, ETFA, RCN3, HTATSF1, PLXNB2, NDUFB3, HINT2, FAM3C, PDHA1, H2AC20, ATL3, SERPINI1, YWHAE, TIMP1, PPP2R5A, NPTX2, ATP5F1C, UQCR10, ATP5MK, TGFBI, GDAP1, FAU, COX4I1, MEGF8, ETHE1, HSPA9, BPNT2, COX7C, ACO2, RBP4, H2AC25, GATD3, MIMS2, TUBA1A, ACTA2, S100A4, PCBP2, ATP5PF, CLTB, H2BC15, RPL23A, SPEG, BMP7, TOMM7, ACADSB
